Paper: PMC4213483
Gene lists read by software from the paper's tables and supplementary files (Rummagene). Names were converted to human gene symbols, whatever the organism studied; row order is not kept.

Column: 13073_2014_75_MOESM3_ESM.xlsx-TableS4_IDgenes_in_2TSmodules-hgnc_symbol
Genes (25): AFF2, ATP6AP2, ATP7A, CUL4B, DLG3, FGD1, FGFR3, GK, HDAC8, HUWE1, IDS, IGBP1, IL1RAPL1, LAMP2, MED12, NDUFA1, NSDHL, PDHA1, PLP1, PORCN, PQBP1, SLC16A2, TIMM8A, UBE2A, UPF3B

Column: 13073_2014_75_MOESM3_ESM.xlsx-TableS4_IDgenes_in_2TSmodules-ensembl_gene_id
Genes (24): AFF2, ATP6AP2, ATP7A, CUL4B, DLG3, FGD1, FGFR3, HDAC8, HUWE1, IDS, IGBP1, IL1RAPL1, LAMP2, MED12, NDUFA1, NSDHL, PDHA1, PLP1, PORCN, PQBP1, SLC16A2, TIMM8A, UBE2A, UPF3B

Column: 13073_2014_75_MOESM3_ESM.xlsx-TableS5_ASDgenes_in_3TSmodules-hgnc_symbol
Genes (60): ABCB9, ABHD14A, ACOT7, ADARB1, APOE, ARNT2, ASB13, ASTN2, ATP13A2, B4GALT6, BST2, CACHD1, CAP2, CDK5, CDR2, CFAP91, CNTN4, CNTNAP1, COMT, EMX2, FAM156A, FAM81A, FIG4, GABRB3, GALNT13, GFRA2, GNA13, GRM8, GSTM1, IFITM2, IFITM3, KANK1, LRP4, LRRC1, MT1A, MT1X, PAK1, PPFIA1, PRKCE, PSME1, RDH10, RHBDF2, RHOC, RPL14, RPS15A, RPS6KA2, RTN2, SEMA4F, SLC66A2, SLITRK4, SSX2IP, TIPARP, TRIP6, TTC38, TYMP, USP11, YES1, ZFP36L1, ZIC2, ZNF423

Column: 13073_2014_75_MOESM3_ESM.xlsx-TableS5_ASDgenes_in_3TSmodules-ensembl_gene_id
Genes (58): ABCB9, ABHD14A, ACOT7, ADARB1, APOE, ARNT2, ASB13, ASTN2, ATP13A2, B4GALT6, BST2, CACHD1, CAP2, CDK5, CDR2, CFAP91, CNTN4, CNTNAP1, COMT, EMX2, FAM81A, FIG4, GABRB3, GALNT13, GFRA2, GNA13, GRM8, GSTM1, IFITM2, IFITM3, KANK1, LRP4, LRRC1, MT1A, PAK1, PPFIA1, PRKCE, PSME1, RDH10, RHBDF2, RHOC, RPL14, RPS15A, RPS6KA2, RTN2, SEMA4F, SLC66A2, SLITRK4, SSX2IP, TIPARP, TRIP6, TTC38, TYMP, USP11, YES1, ZFP36L1, ZIC2, ZNF423
